Paper: PMC8826973
Source: Rummagene, which extracts columns of genes from supplementary tables. Genes are given as human symbols even where the study used another organism, and not in the table's order.

Column: AMS-18-1-108683.nxml--Gene
Caption: using glyceraldehyde 3-phosphate dehydrogenase (GAPDH) as an internal control. Primer sequences are listed in **Table II**  Primer sequences used for RT-PCRCCL2CXCL8ICAM1IL18ITGA4CXCL10FASLGTRAILMLL 1MLL 2MLL 3MLL4SET7/9ASH1LGAPDH
Genes (11): ICAM1, ASH1L, CCL2, FASLG, IL18, GAPDH, ITGA4, TNFSF10, SETD7, CXCL8, CXCL10
